Gene lists read by software from the paper's tables and supplementary files (Rummagene). Names were converted to human gene symbols, whatever the organism studied; row order is not kept.

Genes (162): XPO5 SLAIN1 KCTD5 LARP4 YWHAE STIP1 RPS23 ASCC3 EIF3I CCT5 RPS29 RBM10 U2SURP RPS7 TRIP4 CCT2 RBM17 YBX3 TUBA1C RPS27 SF3B2 LSM14A EIF3H SF3B3 PRKDC RPS21 RPS16 EIF3E DDX5 WDR77 CCT6A SMN1 NOB1 HNRNPF SF3B1 SPIN1 RPS27L EIF3F TAB1 RPS3A CCT4 PPP2R2A PTBP1 ASNS ABCE1 PPM1B EIF3D CCT7 PDCD4 PFKP RPS14 RPS25 EIF4G3 PFKFB3 TSLIG3A DHX15 PRMT1 PDS5A MAP1B YWHAQ RPS19 USP9X HNRNPU PRDX2 RPS12 CKAP5 EIF4G1 PRDX1 STK38 DDX20 EIF3B EIF3J RPS11 EIF4E PABPC1 RUVBL2 PRRC2C L3MBTL2 SF3A1 EIF3L DDX6 RPS20 RPS4X RPS15A RIOK1 RACK1 RPS18 PRRC2A YBX1 RPS6 EIF3M CAD STK38L RPS13 RPS15 RUVBL1 TUBA1B KCTD17 DNAJA1 RPS9 RPS5 RPS24 SMCHD1 EIF3K COPRS LUC7L2 KCTD2 RBM39 LARP1 EIF3A MTMR14 MCM3 CHERP DNAJC7 ASCC2 FLNA RPS10 RPS28 PHGDH HSPA6 TUBB CLNS1A SNRPD1 RPS8 HNRNPH1 HSPA8 SF3B6 NAP1L1 EIF4A2 RPS3 STRAP CFAP47 RTCB GCN1 ASCC1 CCT8 CSE1L PABPC4 SCYL2 EIF4G2 PRPF31 PRMT5 RPSA PRPF4 CCT3 HNRNPK EIF4B RPS17 ERH LTV1 KIF11 CMBL SF3A3 PRRC2B SNRPD3 RIF1 U2AF2 HSPA5 SNRPD2 EIF4A1 RPS2 EIF3G
Column: mmc2.xlsx-hits_from_Flag-HA-ASCC1-Unnamed_1
Caption: isotope labeling by amino acids in cell culture (SILAC)-based quantitative mass spectrometry (Figures S4A–S4C; **Table S1**)  Table S1. The ASCC interactome, related to Figure 1

Genes (257): HNRNPF RUVBL1 EIF3G SUPT16H RPS16 STRAP RPS11 CSE1L RPL10A SNRPD3 TSR1 RPS28 RPS13 RPL35 HACD3 HSPA6 SNRPE PRDX1 EIF4G3 PTBP1 LYAR RBM10 RPL7 PRPF19 SMARCA5 PDS5A CLNS1A ABCE1 SFPQ RPS4X RPL11 ASCC2 RPL13A PRMT5 RPS27 EIF3A HNRNPL EIF6 STK38L PRPF8 SUPT5H PRRC2A RPL24 RPS6 EIF4B RPL36A SKIC3 RPL36 RPL18 EIF3E DDX1 ASCC1 U2SURP EBNA1BP2 STK38 RPS24 HNRNPD EIF3M RIF1 RPS3A RPS14 TOP1 SCYL2 RPL7A RPS19 RPL27 SALL3 GEMIN4 RPS10 SLC25A5 PRRC2B HNRNPC YBX1 H1-4 RPL30 RPL35A HNRNPR RPL19 RBBP4 RIOK1 SF3B2 RPS23 U2AF2 SRSF5 ATXN2 SYNCRIP RPL9 NOB1 PLVAP EIF3B RACK1 GCN1 LUC7L2 DDX50 MYBBP1A NAP1L1 SSRP1 EIF3L RPS17 TRIP4 DDX54 SRSF9 MACROH2A2 EIF3H RPL26 RPSA TRA2B MACROH2A1 IGF2BP1 EIF4A3 PPP1CC DHX15 RPS29 RPL23 EIF4A2 DDX6 TUBB IRS4 RPL5 RPS15 IPO8 YWHAQ SF3B3 H1-10 RPL28 SRSF1 SF3A3 TUBA1C RPL18A EIF4A1 ASCC3 RPL22 EIF3D RPL14 RPL4 PFKFB3 YBX3 RUVBL2 RPL37A OTUD4 PHGDH RPS2 PDAP1 TRIM28 EIF3I RPL6 KCTD5 RPLP2 SNRPD2 RPS3 PFKP TUBB8 HNRNPU RPS9 RPS18 HSPA5 RPL21 NUCLEOLIN RPLP1 HNRNPM SLC25A3 RPL32 SF3B6 EIF3F SRSF7 RPL27A RPS5 SRSF3 FLNA DDX20 HNRNPH1 KCTD2 SNRNP200 ALYREF RPS25 PELP1 XPO1 BYSL SRSF6 CMBL DDX17 RPS7 RPS27L RPL10 EIF3K RPL15 XPO5 HNRNPK XRN2 RSL1D1 SERBP1 HSP90AB1 PARP1 PABPC4 RPL31 BRIX1 YWHAG ILF2 SF3B1 TSLIG3A RPL12 EIF4G2 WDR77 EIF3J YWHAE PRRC2C NOP2 LARP1 BCLAF1 RPL8 KIF11 ERH TAB1 DHX36 WDR18 DDX5 DHX9 DHX30 ATXN2L SPTBN1 RPS15A HSP90AA1 HSPA9 RPL3 RPS12 YWHAZ EIF4G1 GDI2 SMN1 TUBB2B THRAP3 RPS8 MATR3 RBM39 CHERP PCBP1 SF3A1 DDX21 TUBA1B RPL29 RPL13 NPM1 SNRPD1 HSPA8 LARP4 EEF2 RPS20 RPL38 LTV1 MAP1B RBM17 RPS21 RPL23A RPL17 PABPC1 PDCD4 SF3B4
Column: mmc2.xlsx-hits_from_Flag-HA-ASCC2_cells-Unnamed_1
Caption: isotope labeling by amino acids in cell culture (SILAC)-based quantitative mass spectrometry (Figures S4A–S4C; **Table S1**)  Table S1. The ASCC interactome, related to Figure 1

Genes (186): WDR77 XPO1 RPS25 MYH9 ASCC2 SF3B2 RPS12 SPTBN1 RPS28 RPSA RPS6 STRAP HSP90AB1 PPP2R1A HNRNPU CLNS1A MAP1B ACIN1 EIF4A1 EIF3A TRIP4 CCT8 SPTAN1 THRAP3 RIF1 SRSF6 DCTN2 RPS5 PFKP PRRC2A RACK1 PRMT1 ASCC3 HDAC1 BAG2 EIF3I RPS10 SNRPD3 DDX5 SF3A1 RPS19 RPS14 RPS11 PABPC1 MACROH2A1 STK38 PRPF31 MYO1C EIF3J CHERP RIOK1 SMCHD1 EIF3H DHX15 RPS4X TMOD2 RPS2 MATR3 RPS18 TARDBP RPS17 EIF3L MYO5B HSPA8 RUVBL2 PRRC2B TRA2B IRS4 IVNS1ABP MYO1B RPS3 FASN SF3B4 RPS13 TAB1 HNRNPR PHGDH STAU1 SNRNP200 DDX20 FLNA PRKDC RPS3A HNRNPH1 PABPC4 LARP1 NUCLEOLIN EIF4A3 ASCC1 STK38L KCTD5 RCC2 HNRNPF EIF3K EIF4G2 EFTUD2 RPS21 HSP90AA1 RPS23 YBX1 EIF3M CMBL RPS29 ERH RCN2 RUVBL1 MYO6 EIF3B PDS5A RPS20 SLAIN1 HNRNPK LARP4 POLR2B NAP1L1 SCYL2 SAFB RBM39 EIF3G CAD HSPH1 SF3A3 MCM3 SF3B1 ZNF326 HNRNPM BCLAF1 IPO8 KHSRP KCTD2 RPS24 TUBA1B RPS8 CNOT1 YBX3 U2SURP RPL35 XPO5 EIF3E TUBB2B EIF3D TUBB CCT6A RPS7 HSPA6 TUBB6 TRIP13 PRMT5 SRSF7 SF3B3 KIF11 ATP5F1B DDX17 PPP2R2A RPS16 PRPF19 PDCD4 SPINDOC DDX21 PRPF8 ILF2 PFKFB3 RBM10 PRRC2C DDX50 HSPA5 USP9X DBN1 CSE1L TUBB8 TRIM28 DNAJC7 PSMD2 GCN1 U2AF2 RBBP4 EIF3F RPS15A TUBA1C LMNB2 EIF4G1 MYO1D MTMR14 PPM1B PRDX1 RPS9
Column: mmc2.xlsx-hits_from_Flag-HA-ASCC3_cells-Unnamed_1
Caption: isotope labeling by amino acids in cell culture (SILAC)-based quantitative mass spectrometry (Figures S4A–S4C; **Table S1**)  Table S1. The ASCC interactome, related to Figure 1

Genes (97): SNRPD3 TRA2B SF3B2 PRDX2 HNRNPR DDX50 OTUD4 TUBB TUBB2B HNRNPH1 IPO8 EFTUD2 PRPF8 SRSF1 CLASP2 GCN1 WDR77 EIF4A3 CKAP5 RIF1 HDAC1 SNRPD1 PRKDC ERH DHX15 HSPA5 CHERP PPM1B PRMT1 RNPS1 SF3A1 XPO5 SCYL2 SF3B1 DDX17 PFKFB3 HSPA6 HNRNPU SF3A3 KIF11 STK38 PRMT5 TUBA1B PNN ACIN1 STK38L U2SURP PPP2R2A MTA1 MAP1B SPINDOC U2AF2 KCTD5 RBM39 HNRNPK SNRPD2 PRDX1 SF3B3 SRSF6 RUVBL1 SMCHD1 CDC37 SNRNP200 MTMR14 CMBL FLNA SF3B6 PDCD6 TRA2A DDX23 CAD TUBB3 HSPA8 CCT5 THRAP3 L3MBTL2 SRSF9 DDX20 BCLAF1 TAB1 IVNS1ABP SRSF7 HNRNPF RIOK1 CLNS1A SPIN1 MATR3 SNRNP40 PRPF19 PRPF31 JUP KCTD2 DDX5 WARS1 SF3B4 LUC7L2 RBM10
Column: mmc2.xlsx-hits_from_Parental_cells-Unnamed_1
Caption: isotope labeling by amino acids in cell culture (SILAC)-based quantitative mass spectrometry (Figures S4A–S4C; **Table S1**)  Table S1. The ASCC interactome, related to Figure 1

Genes (461): ZMYM3 PSIP1 RPS3 SPAG5 ABCE1 INTS1 PPP1CC RPL35 RPS12 MFAP1 TEX10 NPM1 FBXO28 PCDH20 PLEC RPS19 RPS9 RPS28 WDR6 INCENP RPL27A EIF4A3 NCOA5 CDC5L SRP14 THOC6 DDX39B ZC3H11A LSM14B SMARCA1 XRCC6 FBL WDR55 NAT10 PAF1 SDAD1 CHLSN SRP72 NUDT21 DHX15 RPL31 LMNA PRRC2C RPL27 SF3B3 RPSA SUPT6H ATAD2 HMGB2 CTNNBL1 KMT2A SMARCA5 RFC5 KPNA1 KDM1A THOC5 ZMYM2 EIF4G1 SKIC3 PRPF19 PNN AGRN NIPBL RPL26L1 CSNK2B BPTF MTA1 RPS16 ZRANB2 RPRD1B DHX40 PSMC6 CTR9 ZNF326 BAG2 HELZ2 POLR2C RPL18A USP9X DYNLL1 RPS6 APOBEC3F H4C1 WDR5 PPM1G PRR11 BOP1 CHAMP1 RPL28 DHX30 TNPO1 NOP56 RPL26 WDR77 RPL17 RPS7 GNL3L FCF1 SRSF5 RBM39 MACROH2A1 PSME3IP1 RACK1 RPS20 DHX9 RPS3A MTREX KIF20A IPO7 RPS15 NUP160 EIF3J RPL34 RSF1 TSLIG3A GPC1 RFC2 SMARCA4 CCDC86 RPS27 PLRG1 SART1 RRP1 MDN1 SNW1 YTHDC1 MSH6 HMGB1 PRMT5 SUV39H1 DKC1 RPS24 RECQL UBA52 RALY SRSF1 MDC1 H1-0 CHTOP FTSJ3 SUPT5H DDX55 SF3A1 MACROH2A2 TOP1 ZMYND8 EIF3M HP1BP3 PSMC3 PRC1 HADHA PARP1 ERH RPL11 EIF3B PARP14 SRPK2 SNRPF SSRP1 KPNA4 RBBP4 TCF20 MOV10 RPS23 NAP1L1 DDX6 PABPC1 HAT1 RPL3 EIF3F MPHOSPH10 KPNB1 PRPF38A RPL13 RPL23 EIF3L PHF14 RPL7A CLTC PRPF8 MAGEB2 DDX47 RPLP2 RTF1 EEF1G RPL10 MROH2A SNU13 RPLP1 RPL15 ACIN1 NCBP2 RPS17 DDX50 HSP90AB1 PUM3 SUPT4H1 RPS29 H1-10 TOP2B WDR12 SQSTM1 KPNA3 SRP68 NIFK TRIM24 LYAR TRA2A SNRPD3 MTHFD2 RPS2 PUF60 RPRD2 TFB1M SMARCC2 CGAS SRSF10 NUMA1 PRPF40A HCFC1 IMPDH2 RPL10A ZC3HAV1 NOP58 TRIM26 CCDC9B DHX57 TRA2B SRSF9 DDX18 LARP1 IWS1 RPL37A RPS21 RNPS1 PES1 GATAD2B JADE1 EIF3A PBRM1 RPS4X EIF3K HADHB C1QBP FEN1 EIF3I RPL13A SUPT16H RPL21 CBX3 NOL9 PPP2R1B RPL24 GNL3 DECR1 SNRNP200 EIF3H TRIP12 RPL19 DHRS2 CBX1 CAVIN1 RPL22 RPL7 POLR2A LARP4 MKI67 ZC3H18 RPL32 SHCBP1 NCBP1 APOBEC3C HDGFL2 YBX3 THOC1 VIRMA HNRNPM UBQLN4 RUVBL1 YBX1 MATR3 RSL1D1 ZMYM4 SNRPD2 RPL6 DIMT1 ACTL6A CENPB AGO2 PWP2 CHD1 RCOR1 STAU1 WDR18 CDC27 TSR1 RBX1 CRNKL1 DHX29 ABCF1 SRPK1 PAK1IP1 HNRNPR SRSF7 RBM12B CUL4A FXR1 NOP2 ANP32B THOC2 DDX41 DDX21 POLDIP3 ZNF280C HDAC2 RPL9 EIF2S2 RPL36A SAFB RPS14 POLR2B POGZ HNRNPUL2 RPL5 GNL2 RPL12 HDLBP CTCF MTA2 SDC1 RFC1 H1-1 MAGEA1 RPS10 EIF3G RCN2 SRSF6 EIF6 ZNF622 LEO1 RPS5 SIN3A NUCLEOLIN RPS18 RPL4 CDC73 CHD4 BAZ1B HNRNPU TFAM SENP3 RNH1 BAZ2A SRP19 KAT7 DDX27 POLB PRKDC HSP90AA1 MCM7 RPS27L NKRF PARP9 SETDB1 RPL18 STAU2 PPIB RPS15A GTF3C4 SAFB2 CHD2 G3BP1 PRMT1 BANF1 PHF6 LIG3 RPS8 RBM8A PWP1 ASH2L ZC3H15 RUVBL2 PNKP PELP1 PPP2R1A LAS1L RPL14 RFC3 INTS3 PSME3 COPB2 RBM25 RPL30 ASCC3 SPATS2L EIF3D NPM3 TRIM28 HUWE1 CCDC82 GTF3C1 MRTO4 VCP DDB1 CYFIP1 RPS25 SYNCRIP BCLAF1 UBTF SUGP2 YWHAQ THOC3 USP7 OASL SUV39H2 SKIC8 CDYL2 NOLC1 EIF3E MPG SF3A3 RPL35A IPO5 EEF2 SNRPB2 SRRT POLR2G SNRPE RPL36AL EIF5B SUB1 UBAP2L EFTUD2 DRG1 PARP2 TOP2A U2AF2 RPL36 RPS11 NACA HNRNPC SAP30BP PSMD2 RPL23A SERBP1 DTX3L CDCA7L XAB2 KDM2A RPL8 MBD1 THRAP3 DDB2 RRP12 RPS13 KPNA2 CBX5 SRP9 ADNP APOBEC3B HMGA1
Column: mmc3.xlsx-Sheet1-Unnamed_1
Caption: histones were among the most convincing interacting factors (Figures 2B and 2C; see also **Table S2**)  Table S2. The cGAS interactome, related to Figure 2

Paper: PMC8260207
